Paper: PMC11079134
Gene lists read by software from the paper's tables and supplementary files (Rummagene). Names were converted to human gene symbols, whatever the organism studied; row order is not kept.

Column: fgene-15-1309175.nxml-TABLE_1-Gene
Genes (31): HNF1A NOTCH1 NF1 IDH1 BCL2 PTEN APC SMAD4 EGFR ERBB2 CDKN2A MDM2 TP53 VHL KIT PTCH1 SMARCB1 RB1 CDH1 MEN1 TSC1 AKT1 FLT3 JAK2 STK11 CEBPA ALK PIK3CA RET KRAS PDGFRA
